Source: Rummagene, which extracts columns of genes from supplementary tables. Genes are given as human symbols even where the study used another organism, and not in the table's order.

Genes (9): ACOX1, CPT1A, CPT2, HK1, HK2, OGDHL, PFKP, PKM, REST
Column: 12964_2025_2166_MOESM1_ESM.docx-3-Gene_human

Genes (11): ACOX1, CPT1A, CPT1B, CPT1C, CPT2, HK1, HK2, OGDHL, PFKP, PKM, REST
Column: 12964_2025_2166_MOESM1_ESM.docx-4-Gene_mouse

Paper: PMC11980176
